Gene lists read by software from the paper's tables and supplementary files (Rummagene). Names were converted to human gene symbols, whatever the organism studied; row order is not kept.

Genes (327): MAPK14, BAG1, B3GAT1, SRM, AK1, KYAT1, MMP7, SIRT5, HPRT1, KDR, PAPSS1, FHIT, DPEP1, PCMT1, GSTM1, SRC, TYMS, EIF4E, PAK6, RAP2A, CPB1, HSD17B1, CD209, UAP1, F11, FDPS, SHBG, PYGL, IMPDH1, ISG20, TTR, IGF1, TP53, GRB2, GP1BA, MYD88, HADH, RAN, GSR, HINT1, HNF4G, PRKACA, PKM, AKR1C2, ACP3, NNT, AURKA, MMP9, CDK2, GSTM2, FKBP1B, HAGH, CASP1, DCPS, LYZ, ATF2, TPH1, GOT1, JAK2, HSPA8, BACE1, AKR1B1, AKR1C3, TGM3, HMGCR, CES1, OTC, ESR1, PNP, GALK1, MAPKAPK2, HK1, ALB, METAP2, GSTP1, CCL5, PTK2, TREM1, MAN1B1, PGR, MMP16, NOS3, LTA4H, CRABP2, THRA, EPHB4, IMPA1, MAPK10, PDE3B, RAF1, NR1H4, APCS, MET, RFK, RNASE3, MMP3, SOD2, BCL2, HES1, RELA, GBA1, C8G, ABL1, RARA, ADAM33, SULT1A1, PTPN1, BIRC7, VDR, CHIT1, GSTO1, MMP1, CLK1, KIF11, IL1B, SETD7, DAPK1, ARG2, DHFR, GSK3B, PNPO, CDA, CCNA2, PTGS2, F10, ATIC, INSR, MAPK12, CSNK1G2, BAX, DDX39B, PPARG, ARL5A, RHEB, NME2, DCXR, UCK2, CFB, CTSK, AR, FABP3, ALDOA, RARG, APRT, DPP4, IVD, FAP, MTHFD1, EEA1, KIT, F2, TGFB2, HEY2, CBR1, FOLH1, IL2, RAB5A, SHMT1, CYP1A1, PDE4B, XIAP, G6PD, ABO, HDAC8, CYP2C9, GSTZ1, TTPA, RXRA, TXNIP, PDHB, ME2, NT5M, NFKBIA, BCAT2, GMPR, CASP3, CDK6, TNF, EGFR, GSTA1, NDST1, SULT2B1, PNMT, SDS, LGALS2, GCK, AMY1A, LGALS3, HRAS, FABP5, SELE, LDHB, F7, GALE, AMD1, ADH5, GNPDA1, AHCY, EGF, CBS, HCK, MAOB, PDE4D, FECH, CTSS, RXRB, ARSA, MIF, GART, PDE5A, GSTA3, ABCC2, HMOX1, PPP1CC, IMPDH2, LCN2, HSP90AA1, CFD, GSTT2B, BMP7, SULT1E1, GPI, FKBP3, CHEK1, SORD, BHMT, RNASE4, DOT1L, LCK, HEY1, RARB, MMP12, PPARA, AGXT, RAB11A, FKBP1A, PKLR, FGFR1, ADK, DCK, ACE, NR1I2, PLAU, ITPKA, HEXB, TAP1, CTSG, NMNAT3, PITPNA, WARS1, RND3, SELP, CDC42, ARG1, RNASE2, BST1, SULT2A1, CA2, NOTCH1, TLR4, PDPK1, RAB9A, ELK1, MMP8, FGG, SPR, NOS2, THRB, PCK1, REG1A, PIM1, ITK, TPI1, PLA2G2A, MTAP, MMP2, NMNAT1, AHR, RORA, GPT, ERI1, STAT1, REN, AKT1, ACHE, ALOX5, TRDMT1, CTSF, GLO1, BTK, ANG, RAC1, PAH, TNK2, MME, CSNK2A1, DUT, PRIMA1, HNMT, IL6, OAT, TPSB2, DHODH, TGFB1, DTYMK, LSS, ELANE, NR3C1, KAT2B, NLRP3, PLEKHA4, TK1, EPHA2, HSD11B1, CTSB, APAF1, CDK7, ERN1, GMPR2, AMY2A, PPCDC, CCND1, COL1A2, ADAM17, TEK, CYP1A2, ARF4
Column: 2582843.f1.docx-1-Supplementary_Table_2_Targets_of_baicalin_1
Caption: Supplementary materials contain three tables. Supplementary Table: ADME property of baicalin. We obtained properties of absorption, distribution, metabolism, and excretion (ADME) of baicalin from TCMSP data base. Supplementary Table 2: Targets of baicalin. Targets of baicalin were predicted using PharmMapper webserver and text mining. Supplementary Table 3: Ischemic stroke related targets. We gathered ischemic stroke-related targets with the help of DrugBank, Online Mendelian Inheritance in Man (OMIM), Genetic Association Database (GAD), and Therapeutic Target Database (TTD)  Click here for additional data file

Paper: PMC6311886
